Gene lists read by software from the paper's tables and supplementary files (Rummagene). Names were converted to human gene symbols, whatever the organism studied; row order is not kept.

Genes (984): AEBP2, AFF1, AFF4, AHR, AHRR, ALX4, AR, ARHGAP35, ARID1A, ARID1B, ARID2, ARID3A, ARID3B, ARID4B, ARID5B, ARNT, ARNT2, ASCL1, ASCL2, ASH1L, ASH2L, ASXL1, ASXL3, ATF1, ATF2, ATF3, ATF4, ATF5, ATF6, ATF7, ATF7IP, ATOH1, ATOH8, ATRX, ATXN7L3, AUTS2, BACC1, BACH1, BACH2, BAHCC1, BAHD1, BANP, BAP1, BARHL1, BARX1, BARX2, BATF, BATF3, BCL11A, BCL11B, BCL3, BCL6, BCL6B, BCOR, BHLHE40, BICRA, BMAL1, BMI1, BRCA1, BRD1, BRD2, BRD3, BRD4, BRD7, BRD8, BRD9, BRF1, BRPF3, CASZ1, CBFA2T2, CBFA2T3, CBFB, CBX1, CBX2, CBX3, CBX5, CBX6, CBX7, CBX8, CC2D1A, CCAR2, CCNT1, CCNT2, CDC5L, CDC73, CDK12, CDK7, CDK8, CDK9, CDX2, CEBPA, CEBPB, CEBPD, CEBPG, CEBPZ, CENPA, CENPT, CHAMP1, CHD1, CHD2, CHD4, CHD6, CHD7, CHD8, CIC, CIITA, CLOCK, CNOT3, CPSF3, CREB1, CREB3, CREB3L1, CREB3L2, CREB3L4, CREB5, CREBBP, CREM, CRTC1, CRTC2, CRX, CRY1, CSNK2A1, CTBP1, CTBP2, CTCF, CTCFL, CTNNB1, CTR9, CUL1, CUL4A, CUL4B, CUX1, CXXC1, CXXC4, DACH1, DAXX, DBP, DDIT3, DEAF1, DEK, DIDO1, DLX1, DLX2, DLX4, DLX6, DMAP1, DMRT1, DNMT1, DNMT3A, DNMT3B, DOT1L, DPF2, DRAP1, DUX4, E2F1, E2F2, E2F3, E2F4, E2F5, E2F6, E2F7, E2F8, E4F1, EBF1, EBF3, EED, EGR1, EGR2, EGR3, EHF, EHMT2, ELF1, ELF2, ELF3, ELF4, ELF5, ELK1, ELK3, ELK4, ELL, ELL2, EMX1, EN1, EOMES, EP300, EP400, EPAS1, EPC1, ERCC2, ERCC3, ERCC6, ERF, ERG, ESR1, ESR2, ESRRA, ESRRG, ETS1, ETS2, ETV1, ETV2, ETV4, ETV5, ETV6, ETV7, EWSR1, EZH1, EZH2, FEV, FEZF1, FLI1, FOS, FOSB, FOSL1, FOSL2, FOXA1, FOXA2, FOXA3, FOXD2, FOXE1, FOXG1, FOXH1, FOXJ2, FOXK1, FOXK2, FOXL2, FOXM1, FOXN3, FOXO1, FOXO3, FOXO4, FOXP1, FOXP2, FOXP3, GABPA, GABPB1, GATA1, GATA2, GATA3, GATA4, GATA6, GATAD2A, GATAD2B, GCM2, GFI1, GFI1B, GLI1, GLI2, GLI3, GLI4, GLIS1, GLIS2, GLIS3, GMEB1, GMEB2, GPS2, GREB1, GRHL1, GRHL2, GRHL3, GTF2A2, GTF2B, GTF2F1, GTF3C1, GTF3C2, GTF3C5, H1-6, H2AZ1, HAND1, HAND2, HBP1, HCFC1, HDAC1, HDAC2, HDAC3, HDAC4, HDAC6, HDAC8, HES1, HES2, HES4, HEXIM1, HEY1, HEY2, HEYL, HHEX, HIC1, HIF1A, HIF3A, HINFP, HIRA, HIVEP1, HLF, HMBOX1, HMG20A, HMG20B, HMGA1, HMGB1, HMGB2, HMGN3, HNF1A, HNF1B, HNF4A, HNF4G, HOMEZ, HOXA1, HOXA10, HOXA13, HOXA2, HOXA4, HOXA5, HOXA6, HOXA7, HOXA9, HOXB13, HOXB4, HOXB6, HOXB8, HOXC13, HOXC4, HOXC5, HOXC6, HOXC8, HOXC9, HSF1, HSF2, ID2, ID3, IKZF1, IKZF2, IKZF3, IKZF5, ILF3, ING5, INO80, INSM2, IRF1, IRF2, IRF3, IRF4, IRF5, IRF8, IRF9, ISL1, JARID2, JAZF1, JDP2, JMJD6, JUN, JUNB, JUND, KAT2A, KAT2B, KAT7, KAT8, KDM1A, KDM1B, KDM2B, KDM3A, KDM3B, KDM4A, KDM4B, KDM4C, KDM5A, KDM5B, KDM5C, KDM5D, KDM6A, KDM6B, KDM7A, KLF1, KLF10, KLF11, KLF12, KLF13, KLF15, KLF16, KLF17, KLF3, KLF4, KLF5, KLF6, KLF7, KLF8, KLF9, KMT2A, KMT2B, KMT2C, KMT2D, L3MBTL2, L3MBTL4, LCORL, LDB1, LEF1, LEO1, LHX2, LHX3, LHX9, LIN28B, LIN9, LMO1, LMO2, LMX1B, LYL1, MAF, MAFB, MAFF, MAFG, MAFK, MAML1, MAX, MAZ, MBD1, MBD2, MBD3, MBTD1, MECOM, MECP2, MED1, MED12, MED16, MED19, MED25, MED26, MEF2A, MEF2B, MEF2C, MEF2D, MEIS1, MEIS2, MEN1, MGA, MIER1, MIER2, MIER3, MITF, MIXL1, MLLT1, MLLT3, MLX, MLXIP, MNT, MORC2, MSC, MTA1, MTA2, MTA3, MTF2, MXD1, MXD3, MXD4, MXI1, MYB, MYBBP1A, MYBL1, MYBL2, MYC, MYCN, MYF5, MYNN, MYOCD, MYOD1, MYOG, MYRF, MZF1, NAB2, NANOG, NCOA1, NCOA2, NCOA3, NCOA4, NCOR1, NCOR2, NELFA, NELFCD, NELFE, NEUROD1, NEUROG2, NFAT5, NFATC1, NFATC2, NFATC3, NFE2, NFE2L1, NFE2L2, NFIA, NFIB, NFIC, NFIL3, NFKB1, NFKB2, NFKBIA, NFKBIZ, NFXL1, NFYA, NFYB, NFYC, NIPBL, NKX2-1, NKX2-2, NKX2-5, NKX3-1, NME2, NOTCH3, NR0B1, NR1D1, NR1H2, NR1H3, NR1H4, NR1I2, NR2C1, NR2C2, NR2F1, NR2F2, NR2F6, NR3C1, NR4A1, NR5A2, NRF1, NRL, NSD2, NUP98, OLIG2, ONECUT1, ONECUT2, OSR2, OTX2, OVOL2, OVOL3, PAF1, PARP1, PATZ1, PAX2, PAX3, PAX5, PAX6, PBRM1, PBX1, PBX2, PBX3, PBX4, PCGF1, PCGF2, PDX1, PGR, PHF1, PHF19, PHF2, PHF20, PHF21A, PHF6, PHF8, PHOX2B, PIAS1, PIAS4, PITX1, PITX3, PKNOX1, PLAG1, PML, POU2AF1, POU2F1, POU2F2, POU2F3, POU3F2, POU5F1, PPARD, PPARG, PRDM1, PRDM10, PRDM12, PRDM14, PRDM4, PRDM5, PRDM6, PRDM9, PRMT1, PRMT5, PROX1, PSIP1, PYGO2, RAD21, RAG1, RARA, RARG, RB1, RBAK, RBBP4, RBBP5, RBL2, RBPJ, RCOR1, RCOR2, REL, RELA, RELB, RERE, REST, RFX1, RFX2, RFX3, RFX5, RFX7, RFXANK, RING1, RNF2, RORA, RORB, RORC, RREB1, RUNX1, RUNX1T1, RUNX2, RUNX3, RUVBL2, RXRA, RXRB, RYBP, SAFB, SAFB2, SALL2, SALL3, SALL4, SAP130, SAP30, SATB1, SCML2, SCRT1, SCRT2, SETD2, SETD7, SETDB1, SFMBT1, SIN3A, SIN3B, SIRT1, SIRT6, SIX1, SIX2, SIX5, SKI, SKIL, SMAD1, SMAD2, SMAD3, SMAD4, SMAD5, SMARCA1, SMARCA2, SMARCA4, SMARCA5, SMARCB1, SMARCC1, SMARCC2, SMARCE1, SMC1A, SMC3, SNAI1, SNAI2, SNIP1, SON, SOX10, SOX13, SOX17, SOX2, SOX3, SOX4, SOX5, SOX6, SOX8, SOX9, SP1, SP140, SP2, SP3, SP5, SP7, SPDEF, SPI1, SPIB, SPIN1, SRCAP, SREBF1, SREBF2, SRF, SS18, SS18L1, SSRP1, SSU72, STAT1, STAT2, STAT3, STAT4, STAT5A, STAT5B, STAT6, SUPT16H, SUPT20H, SUPT5H, SUPT6H, SUZ12, TAF1, TAF15, TAF3, TAF7, TAL1, TBL1X, TBL1XR1, TBP, TBPL1, TBX1, TBX2, TBX21, TBX3, TBX5, TBXT, TCF12, TCF21, TCF3, TCF4, TCF7, TCF7L1, TCF7L2, TEAD1, TEAD2, TEAD3, TEAD4, TERF1, TERF2, TET1, TET2, TET3, TFAP2A, TFAP2C, TFAP4, TFDP1, TFE3, TFEB, TGIF2, THAP1, THAP11, THRB, TLE3, TLX1, TOX4, TP53, TP53BP1, TP63, TP73, TRIM24, TRIM28, TRPS1, TSHZ1, TWIST1, UBN1, UBP1, USF1, USF2, VDR, VEZF1, WDR5, WT1, WWTR1, XBP1, YBX1, YY1, YY2, ZBED1, ZBED2, ZBED4, ZBED5, ZBTB1, ZBTB11, ZBTB12, ZBTB14, ZBTB16, ZBTB17, ZBTB18, ZBTB2, ZBTB20, ZBTB21, ZBTB24, ZBTB25, ZBTB26, ZBTB33, ZBTB40, ZBTB42, ZBTB44, ZBTB48, ZBTB5, ZBTB6, ZBTB7A, ZBTB7B, ZBTB8A, ZC3H8, ZEB1, ZEB2, ZFAT, ZFHX2, ZFHX3, ZFP1, ZFP28, ZFP3, ZFP42, ZFP64, ZFP69B, ZFP82, ZFP91, ZFX, ZFY, ZGPAT, ZHX1, ZHX2, ZIC2, ZIC5, ZIM3, ZKSCAN1, ZKSCAN8, ZMIZ1, ZMYM2, ZMYM3, ZMYND8, ZNF10, ZNF101, ZNF121, ZNF133, ZNF134, ZNF140, ZNF143, ZNF146, ZNF148, ZNF157, ZNF16, ZNF175, ZNF18, ZNF184, ZNF189, ZNF197, ZNF2, ZNF202, ZNF205, ZNF207, ZNF213, ZNF217, ZNF22, ZNF223, ZNF224, ZNF236, ZNF24, ZNF250, ZNF257, ZNF26, ZNF260, ZNF263, ZNF264, ZNF266, ZNF274, ZNF280A, ZNF280D, ZNF281, ZNF282, ZNF3, ZNF30, ZNF316, ZNF317, ZNF318, ZNF320, ZNF322, ZNF324, ZNF329, ZNF331, ZNF335, ZNF33A, ZNF34, ZNF341, ZNF35, ZNF350, ZNF354A, ZNF362, ZNF366, ZNF37A, ZNF382, ZNF384, ZNF391, ZNF394, ZNF395, ZNF398, ZNF407, ZNF41, ZNF410, ZNF416, ZNF418, ZNF423, ZNF433, ZNF436, ZNF444, ZNF449, ZNF467, ZNF48, ZNF486, ZNF490, ZNF507, ZNF511, ZNF512, ZNF512B, ZNF513, ZNF518A, ZNF524, ZNF528, ZNF529, ZNF532, ZNF547, ZNF548, ZNF549, ZNF554, ZNF555, ZNF558, ZNF561, ZNF563, ZNF574, ZNF577, ZNF579, ZNF580, ZNF581, ZNF584, ZNF585B, ZNF586, ZNF589, ZNF592, ZNF596, ZNF597, ZNF600, ZNF610, ZNF614, ZNF618, ZNF623, ZNF629, ZNF639, ZNF644, ZNF652, ZNF654, ZNF660, ZNF664, ZNF669, ZNF677, ZNF680, ZNF687, ZNF692, ZNF697, ZNF7, ZNF701, ZNF707, ZNF708, ZNF711, ZNF740, ZNF75A, ZNF76, ZNF766, ZNF768, ZNF770, ZNF778, ZNF784, ZNF791, ZNF792, ZNF8, ZNF816, ZNF83, ZNF84, ZNF843, ZNF85, ZNF92, ZSCAN16, ZSCAN2, ZSCAN21, ZSCAN22, ZSCAN29, ZSCAN30, ZSCAN31, ZSCAN4, ZSCAN5A, ZSCAN5C, ZSCAN9, ZXDB, ZXDC
Column: 41467_2025_60269_MOESM3_ESM.xlsx-CTCF-TR; 41467_2025_60269_MOESM3_ESM.xlsx-ZBTB7A-TR; 41467_2025_60269_MOESM3_ESM.xlsx-FOXA2-TR

Genes (29): AR, ARID1A, CDX2, ELF3, ESR1, FOXA1, FOXA2, GATA3, GRHL2, HLF, HNF4A, HOXB13, KLF5, NANOG, NKX2-1, NKX3-1, NR1H4, PGR, PIAS1, POU5F1, PPARG, SMAD3, SOX17, SOX2, TFAP2C, TP53, TP63, TP73, TWIST1
Column: 41467_2025_60269_MOESM4_ESM.xlsx-Sheet1-BIT_identifed_TRs_supported_by_existing_publications_in_investigated_cancer_types

Genes (983): AEBP2, AFF1, AFF4, AHR, AHRR, ALX4, AR, ARHGAP35, ARID1A, ARID1B, ARID2, ARID3A, ARID3B, ARID4B, ARID5B, ARNT, ARNT2, ASCL1, ASCL2, ASH1L, ASH2L, ASXL1, ASXL3, ATF1, ATF2, ATF3, ATF4, ATF5, ATF6, ATF7, ATF7IP, ATOH1, ATOH8, ATRX, ATXN7L3, AUTS2, BACC1, BACH1, BACH2, BAHCC1, BAHD1, BANP, BAP1, BARHL1, BARX1, BARX2, BATF, BATF3, BCL11A, BCL11B, BCL3, BCL6, BCL6B, BCOR, BHLHE40, BICRA, BMAL1, BMI1, BRCA1, BRD1, BRD2, BRD3, BRD4, BRD7, BRD8, BRD9, BRF1, BRPF3, CASZ1, CBFA2T2, CBFA2T3, CBFB, CBX1, CBX2, CBX3, CBX5, CBX6, CBX7, CBX8, CC2D1A, CCAR2, CCNT1, CCNT2, CDC5L, CDC73, CDK12, CDK7, CDK8, CDK9, CDX2, CEBPA, CEBPB, CEBPD, CEBPG, CEBPZ, CENPA, CENPT, CHAMP1, CHD1, CHD2, CHD4, CHD6, CHD7, CHD8, CIC, CIITA, CLOCK, CNOT3, CPSF3, CREB1, CREB3, CREB3L1, CREB3L2, CREB3L4, CREB5, CREBBP, CREM, CRTC1, CRTC2, CRX, CRY1, CSNK2A1, CTBP1, CTBP2, CTCF, CTCFL, CTNNB1, CTR9, CUL1, CUL4A, CUL4B, CUX1, CXXC1, CXXC4, DACH1, DAXX, DBP, DDIT3, DEAF1, DEK, DIDO1, DLX1, DLX2, DLX4, DLX6, DMAP1, DMRT1, DNMT1, DNMT3A, DNMT3B, DOT1L, DPF2, DRAP1, DUX4, E2F1, E2F2, E2F3, E2F4, E2F5, E2F6, E2F7, E2F8, E4F1, EBF1, EBF3, EED, EGR1, EGR2, EGR3, EHF, EHMT2, ELF1, ELF2, ELF3, ELF4, ELF5, ELK1, ELK3, ELK4, ELL, ELL2, EMX1, EN1, EOMES, EP300, EP400, EPAS1, EPC1, ERCC2, ERCC3, ERCC6, ERF, ERG, ESR1, ESR2, ESRRA, ESRRG, ETS1, ETS2, ETV1, ETV2, ETV4, ETV5, ETV6, ETV7, EWSR1, EZH1, EZH2, FEV, FEZF1, FLI1, FOS, FOSB, FOSL1, FOSL2, FOXA1, FOXA2, FOXA3, FOXD2, FOXE1, FOXG1, FOXH1, FOXJ2, FOXK1, FOXK2, FOXL2, FOXM1, FOXN3, FOXO1, FOXO3, FOXO4, FOXP1, FOXP2, FOXP3, GABPA, GABPB1, GATA1, GATA2, GATA3, GATA4, GATA6, GATAD2A, GATAD2B, GCM2, GFI1, GFI1B, GLI1, GLI2, GLI3, GLI4, GLIS1, GLIS2, GLIS3, GMEB1, GMEB2, GPS2, GREB1, GRHL1, GRHL2, GRHL3, GTF2A2, GTF2B, GTF2F1, GTF3C1, GTF3C2, GTF3C5, H1-6, H2AZ1, HAND1, HAND2, HBP1, HCFC1, HDAC1, HDAC2, HDAC3, HDAC4, HDAC6, HDAC8, HES1, HES2, HES4, HEXIM1, HEY1, HEY2, HEYL, HHEX, HIC1, HIF1A, HIF3A, HINFP, HIRA, HIVEP1, HLF, HMBOX1, HMG20A, HMG20B, HMGA1, HMGB1, HMGB2, HMGN3, HNF1A, HNF1B, HNF4A, HNF4G, HOMEZ, HOXA1, HOXA10, HOXA13, HOXA2, HOXA4, HOXA5, HOXA6, HOXA7, HOXA9, HOXB13, HOXB4, HOXB6, HOXB8, HOXC13, HOXC4, HOXC5, HOXC6, HOXC8, HOXC9, HSF1, HSF2, ID2, ID3, IKZF1, IKZF2, IKZF3, IKZF5, ILF3, ING5, INO80, INSM2, IRF1, IRF2, IRF3, IRF4, IRF5, IRF8, IRF9, ISL1, JARID2, JAZF1, JDP2, JMJD6, JUN, JUNB, JUND, KAT2A, KAT2B, KAT7, KAT8, KDM1A, KDM1B, KDM2B, KDM3A, KDM3B, KDM4A, KDM4B, KDM4C, KDM5A, KDM5B, KDM5C, KDM5D, KDM6A, KDM6B, KDM7A, KLF1, KLF10, KLF11, KLF12, KLF13, KLF15, KLF16, KLF17, KLF3, KLF4, KLF5, KLF6, KLF7, KLF8, KLF9, KMT2A, KMT2B, KMT2C, KMT2D, L3MBTL2, L3MBTL4, LCORL, LDB1, LEF1, LEO1, LHX2, LHX3, LHX9, LIN28B, LIN9, LMO1, LMO2, LMX1B, LYL1, MAF, MAFB, MAFF, MAFG, MAFK, MAML1, MAX, MAZ, MBD1, MBD2, MBD3, MBTD1, MECOM, MECP2, MED1, MED12, MED16, MED19, MED25, MED26, MEF2A, MEF2B, MEF2C, MEF2D, MEIS1, MEIS2, MEN1, MGA, MIER1, MIER2, MIER3, MITF, MIXL1, MLLT1, MLLT3, MLX, MLXIP, MNT, MORC2, MSC, MTA1, MTA2, MTA3, MTF2, MXD1, MXD3, MXD4, MXI1, MYB, MYBBP1A, MYBL1, MYBL2, MYC, MYCN, MYF5, MYNN, MYOCD, MYOD1, MYOG, MYRF, MZF1, NAB2, NANOG, NCOA1, NCOA2, NCOA3, NCOA4, NCOR1, NCOR2, NELFA, NELFCD, NELFE, NEUROD1, NEUROG2, NFAT5, NFATC1, NFATC2, NFATC3, NFE2, NFE2L1, NFE2L2, NFIA, NFIB, NFIC, NFIL3, NFKB1, NFKB2, NFKBIA, NFKBIZ, NFXL1, NFYA, NFYB, NFYC, NIPBL, NKX2-1, NKX2-2, NKX2-5, NKX3-1, NME2, NOTCH3, NR0B1, NR1D1, NR1H2, NR1H3, NR1H4, NR1I2, NR2C1, NR2C2, NR2F1, NR2F2, NR2F6, NR3C1, NR4A1, NR5A2, NRF1, NRL, NSD2, NUP98, OLIG2, ONECUT1, ONECUT2, OSR2, OTX2, OVOL2, OVOL3, PAF1, PARP1, PATZ1, PAX2, PAX3, PAX5, PAX6, PBRM1, PBX1, PBX2, PBX3, PBX4, PCGF1, PCGF2, PDX1, PGR, PHF1, PHF19, PHF2, PHF20, PHF21A, PHF6, PHF8, PHOX2B, PIAS1, PIAS4, PITX1, PITX3, PKNOX1, PLAG1, PML, POU2AF1, POU2F1, POU2F2, POU2F3, POU3F2, POU5F1, PPARD, PPARG, PRDM1, PRDM10, PRDM12, PRDM14, PRDM4, PRDM5, PRDM6, PRDM9, PRMT1, PRMT5, PROX1, PSIP1, PYGO2, RAD21, RAG1, RARA, RARG, RB1, RBAK, RBBP4, RBBP5, RBL2, RBPJ, RCOR1, RCOR2, REL, RELA, RELB, RERE, REST, RFX1, RFX2, RFX3, RFX5, RFX7, RFXANK, RING1, RNF2, RORA, RORB, RORC, RREB1, RUNX1, RUNX1T1, RUNX2, RUNX3, RUVBL2, RXRA, RXRB, RYBP, SAFB, SAFB2, SALL2, SALL3, SALL4, SAP130, SAP30, SATB1, SCML2, SCRT1, SCRT2, SETD2, SETD7, SETDB1, SFMBT1, SIN3A, SIN3B, SIRT1, SIRT6, SIX1, SIX2, SIX5, SKI, SKIL, SMAD1, SMAD2, SMAD3, SMAD4, SMAD5, SMARCA1, SMARCA2, SMARCA4, SMARCA5, SMARCB1, SMARCC1, SMARCC2, SMARCE1, SMC1A, SMC3, SNAI1, SNAI2, SNIP1, SON, SOX10, SOX13, SOX17, SOX2, SOX3, SOX4, SOX5, SOX6, SOX8, SOX9, SP1, SP140, SP2, SP3, SP5, SP7, SPDEF, SPI1, SPIB, SPIN1, SRCAP, SREBF1, SREBF2, SRF, SS18, SS18L1, SSRP1, SSU72, STAT1, STAT2, STAT3, STAT4, STAT5A, STAT5B, STAT6, SUPT16H, SUPT20H, SUPT5H, SUPT6H, SUZ12, TAF1, TAF15, TAF3, TAF7, TAL1, TBL1X, TBL1XR1, TBP, TBPL1, TBX1, TBX2, TBX21, TBX3, TBX5, TCF12, TCF21, TCF3, TCF4, TCF7, TCF7L1, TCF7L2, TEAD1, TEAD2, TEAD3, TEAD4, TERF1, TERF2, TET1, TET2, TET3, TFAP2A, TFAP2C, TFAP4, TFDP1, TFE3, TFEB, TGIF2, THAP1, THAP11, THRB, TLE3, TLX1, TOX4, TP53, TP53BP1, TP63, TP73, TRIM24, TRIM28, TRPS1, TSHZ1, TWIST1, UBN1, UBP1, USF1, USF2, VDR, VEZF1, WDR5, WT1, WWTR1, XBP1, YBX1, YY1, YY2, ZBED1, ZBED2, ZBED4, ZBED5, ZBTB1, ZBTB11, ZBTB12, ZBTB14, ZBTB16, ZBTB17, ZBTB18, ZBTB2, ZBTB20, ZBTB21, ZBTB24, ZBTB25, ZBTB26, ZBTB33, ZBTB40, ZBTB42, ZBTB44, ZBTB48, ZBTB5, ZBTB6, ZBTB7A, ZBTB7B, ZBTB8A, ZC3H8, ZEB1, ZEB2, ZFAT, ZFHX2, ZFHX3, ZFP1, ZFP28, ZFP3, ZFP42, ZFP64, ZFP69B, ZFP82, ZFP91, ZFX, ZFY, ZGPAT, ZHX1, ZHX2, ZIC2, ZIC5, ZIM3, ZKSCAN1, ZKSCAN8, ZMIZ1, ZMYM2, ZMYM3, ZMYND8, ZNF10, ZNF101, ZNF121, ZNF133, ZNF134, ZNF140, ZNF143, ZNF146, ZNF148, ZNF157, ZNF16, ZNF175, ZNF18, ZNF184, ZNF189, ZNF197, ZNF2, ZNF202, ZNF205, ZNF207, ZNF213, ZNF217, ZNF22, ZNF223, ZNF224, ZNF236, ZNF24, ZNF250, ZNF257, ZNF26, ZNF260, ZNF263, ZNF264, ZNF266, ZNF274, ZNF280A, ZNF280D, ZNF281, ZNF282, ZNF3, ZNF30, ZNF316, ZNF317, ZNF318, ZNF320, ZNF322, ZNF324, ZNF329, ZNF331, ZNF335, ZNF33A, ZNF34, ZNF341, ZNF35, ZNF350, ZNF354A, ZNF362, ZNF366, ZNF37A, ZNF382, ZNF384, ZNF391, ZNF394, ZNF395, ZNF398, ZNF407, ZNF41, ZNF410, ZNF416, ZNF418, ZNF423, ZNF433, ZNF436, ZNF444, ZNF449, ZNF467, ZNF48, ZNF486, ZNF490, ZNF507, ZNF511, ZNF512, ZNF512B, ZNF513, ZNF518A, ZNF524, ZNF528, ZNF529, ZNF532, ZNF547, ZNF548, ZNF549, ZNF554, ZNF555, ZNF558, ZNF561, ZNF563, ZNF574, ZNF577, ZNF579, ZNF580, ZNF581, ZNF584, ZNF585B, ZNF586, ZNF589, ZNF592, ZNF596, ZNF597, ZNF600, ZNF610, ZNF614, ZNF618, ZNF623, ZNF629, ZNF639, ZNF644, ZNF652, ZNF654, ZNF660, ZNF664, ZNF669, ZNF677, ZNF680, ZNF687, ZNF692, ZNF697, ZNF7, ZNF701, ZNF707, ZNF708, ZNF711, ZNF740, ZNF75A, ZNF76, ZNF766, ZNF768, ZNF770, ZNF778, ZNF784, ZNF791, ZNF792, ZNF8, ZNF816, ZNF83, ZNF84, ZNF843, ZNF85, ZNF92, ZSCAN16, ZSCAN2, ZSCAN21, ZSCAN22, ZSCAN29, ZSCAN30, ZSCAN31, ZSCAN4, ZSCAN5A, ZSCAN5C, ZSCAN9, ZXDB, ZXDC
Column: 41467_2025_60269_MOESM5_ESM.xlsx-Breast-TR; 41467_2025_60269_MOESM5_ESM.xlsx-Bladder-TR; 41467_2025_60269_MOESM5_ESM.xlsx-Colon-TR; 41467_2025_60269_MOESM5_ESM.xlsx-Lung-TR; 41467_2025_60269_MOESM5_ESM.xlsx-Liver-TR; and 20 more

Genes (40): AR, BACH2, BATF, BCL11A, BCL6, CDX2, CREBBP, EBF1, ETV5, ETV6, FOXA1, FOXA2, HLF, HNF1A, HNF1B, HNF4A, HNF4G, IKZF1, IKZF3, IRF4, MEF2B, NFIA, NFIL3, NFKB2, NKX2-1, NR1H3, NR2F6, PAX5, PBX1, PDX1, PHOX2B, PIAS1, POU2AF1, POU2F2, REL, RELB, SOX13, SPIB, TCF3, TLE3
Column: 41467_2025_60269_MOESM7_ESM.xlsx-Sheet1-BIT_identified_top_20_TRs_in_PBMCs_B_cell_Liver_cancer_malignant_cell

Paper: PMC12119949
